Paper: PMC6783554
Gene lists read by software from the paper's tables and supplementary files (Rummagene). Names were converted to human gene symbols, whatever the organism studied; row order is not kept.

Column: 41598_2019_50787_MOESM3_ESM.docx-0-Cytokines
Caption: MicroCT analysis detected bone changes as early as **3**  Supplemental Table 3
Genes (9): DKK1, IL18, TNFRSF11B, IL2, IL27, IL22, SOST, IL6, IL13

Column: 41598_2019_50787_MOESM1_ESM.docx-0-Cytokines
Caption: both RANKL and OPG. While IL-6 can also act directly on osteoblasts to promote differentiation**1**  Supplemental Table 1
Genes (9): IL10, IL22, IL5, TNFRSF11B, IL18, IL2, BGLAP, IL27, IL13

Column: 41598_2019_50787_MOESM2_ESM.docx-0-Cytokines
Caption: to promote differentiation19, it’s most potent direct action is on osteoclasts as a pro-resorption factor**2**  Supplemental Table 2
Genes (10): IL18, DKK1, BGLAP, IL27, IL2, IL5, TNFRSF11B, IL6, IL10, IL22
